Gene lists read by software from the paper's tables and supplementary files (Rummagene). Names were converted to human gene symbols, whatever the organism studied; row order is not kept.

Genes (6): F2, IL10, IL2, IL4, IL6, OTOR
Column: Data_Sheet_1.pdf-0-PLT

Paper: PMC12714636
